Paper: PMC6779477
Gene lists read by software from the paper's tables and supplementary files (Rummagene). Names were converted to human gene symbols, whatever the organism studied; row order is not kept.

Column: v1.xml-Table_1-Unnamed_13
Genes (7): CADM1, CDH10, FOXP1, MGMT, NCKIPSD, NSUN3, PTBP2
